Paper: PMC6162555
Source: Rummagene, which extracts columns of genes from supplementary tables. Genes are given as human symbols even where the study used another organism, and not in the table's order.

Column: animals-08-00153-s001.xlsx-Frank-int_contr; animals-08-00153-s001.xlsx-KAREGA-int_contr
Caption: Click here for additional data file
Genes (8): C4A, C5, OR6A2, C6, C3, C2, BRI3, C7
